Paper: PMC9194774
Gene lists read by software from the paper's tables and supplementary files (Rummagene). Names were converted to human gene symbols, whatever the organism studied; row order is not kept.

Column: 12951_2022_Article_1472.nxml--Target_gene
Caption: The concept of delivering siRNA using exosomes was first confirmed by Alvarez-Erviti et al. [1**3**]  The application of exosomes-based siRNA delivery system in cancer treatment in the last decadeSOX2S100A4c-MetsurvivinPLK-1TPD52KRASG12DHGFLINC00355MALAT1PAK4LCP1TRPP2CD44CDK4RAD51, RAD52KRASGRP78galectin-9FGL1, TGF-β1SCD-1CPT1ABCL-2SIRT6
Genes (16): CDK4 PKD2 HSPA5 SIRT6 HGF CD44 PAK4 MET PLK1 SOX2 TPD52 KRAS LCP1 S100A4 CPT1A LGALS9
